Gene lists read by software from the paper's tables and supplementary files (Rummagene). Names were converted to human gene symbols, whatever the organism studied; row order is not kept.

Genes (7): CLEC4D, IFIH1, NOD2, NR3C2, TLR2, TLR4, TLR9
Column: fuaa060.nxml--PRR
Caption: signalling pathways in innate immune cells to regulate the inflammatory response (Kawasaki and Kawai 20**1**)  Pattern recognition receptors in epithelial and innate immune cells that recognise C. albicans pathogen-associated molecular patternsTLR2TLR4TLR9Dectin-1Dectin-2Dectin-3DC SIGNMincleMREphA2Galectin-3MDA5NOD2

Paper: PMC8100220
